Paper: PMC7815481
Source: Rummagene, which extracts columns of genes from supplementary tables. Genes are given as human symbols even where the study used another organism, and not in the table's order.

Column: neurosci-08-01-005.nxml--Gene_Name
Caption: of APOE. More than 500 candidates were proposed in the last two decades (see **Table 1**)  Genes significantly associated with Alzheimer's Disease (Retrieved from alzgene.org)Genes associated with Early Onset Alzheimer's DiseaseAPPPSEN1PSEN2Genes related to Late Onset Alzheimer's DiseaseABCA7ADAM10APOEBACE1BIN1C9ORF72CD33CLUCR1FUSGRNLRRK2PICALMSNCASORL1MAPTTARDBPTREM2
Genes (20): PSEN2, CD33, ADAM10, FUS, SORL1, MAPT, BIN1, GRN, BACE1, TREM2, APP, LRRK2, PICALM, SNCA, APOE, TARDBP, CR1, CLU, PSEN1, ABCA7
